Paper: PMC5640901 (part 1 of 3)
Source: Rummagene, which extracts columns of genes from supplementary tables. Genes are given as human symbols even where the study used another organism, and not in the table's order.

Column: 13148_2017_414_MOESM1_ESM.docx-8-Gene
Caption: DNA methylation data for a subset of approximately **1**  Supplementary Tables and Figures. (DOCX 2448 kb)
Genes (5): CDHR3 IKZF4 IL33 IL6R LRRC32

Column: 13148_2017_414_MOESM1_ESM.docx-9-Gene; 13148_2017_414_MOESM2_ESM.xlsx-Table_E22-Unnamed_2
Caption: DNA methylation data for a subset of approximately **1**  Supplementary Tables and Figures. (DOCX 2448 kb)
Genes (24): ATAD5 CCDC57 CCR3 DNAJC3 EIF3M GGA2 GIPR HMBS HPCAL1 IDO1 MAX MINK1 NR0B2 PRKCZ RGS13 RPS6KA2 SH3PXD2A SLAMF8 SLC35D1 SPTBN1 TAS2R4 TFF2 ZDHHC17 ZDHHC18

Column: 13148_2017_414_MOESM1_ESM.docx-10-Unnamed_1
Caption: DNA methylation data for a subset of approximately **1**  Supplementary Tables and Figures. (DOCX 2448 kb)
Genes (31): ADARB1 ALDH3B2 CEL CLC COL15A1 DMAC2L EFNA3 GTSF1L IL4 IL5RA ITGA2B KEL KLF1 LPCAT2 MFSD6 PDE6H PIK3CB PRG2 PRG3 RB1 SEPTIN12 SERPINC1 SLC17A4 SLC25A33 SLC43A3 SLC7A11 SLMAP TFF1 TMEM41A TMEM52B TMEM86B

Column: 13148_2017_414_MOESM2_ESM.xlsx-Table_E1-Unnamed_10
Caption: 7.5 years. When adjusted for cell counts (eosinophils and neutrophils grouped together as granulocytes), 30**2**  Supplementary EWAS Tables E. (XLSX 2170 kb)
Genes (686): AACS AAK1 ABHD8 ADAM19 ADAM30 ADAMTS12 ADAMTS6 ADAMTS7 ADAP1 ADGRL2 ADISSP AGPS AGR2 AGXT AK2 AKAP1 ALCAM ALDH2 ALPL AMIGO1 AMOTL1 ANKFY1 ANKH ANKRD11 ANKRD22 ANKRD27 ANKRD30BL ANKRD33B ANKRD34C ANO3 ANXA4 ANXA8L1 APOBEC3C APOC3 AQP1 AREL1 ARHGAP10 ARHGEF10 ARHGEF5 ARID3A ARID5B ARSG ASCC1 ASPNAT ATAD5 ATAT1 ATG14 ATG16L2 ATL3 ATP6V0E1 ATPAF2 BAG2 BATF2 BAZ1B BBOX1 BCAR3 BCAS2 BCAT1 BCL10 BCL2 BCL6B BICDL1 BICRA BIN3 BNIP3L BRD7 C11orf42 C12orf76 C1QTNF8 C1orf174 C1orf198 C2orf78 C6orf132 CACHD1 CACNA1S CALHM6 CALR CAMP CAMSAP1 CAPZB CATSPER4 CBY2 CCDC126 CCDC127 CCDC13 CCDC136 CCDC141 CCDC146 CCDC24 CCDC40 CCDC57 CCDC88B CCL18 CCL21 CD177 CD300LB CD72 CD9 CDH13 CDH15 CEBPB CECR2 CEL CFAP45 CFL1 CHD1 CHD4 CHID1 CHIT1 CHRDL2 CHRM1 CHST3 CHSY1 CIITA CKMT1A CKMT1B CLC CLDN1 CLK3 CNGA4 CNIH4 COG3 COG7 COL15A1 COQ5 CORO7 COX10 COX19 COX4I1 CPM CPSF4L CR1L CRADD CREG1 CRIM1 CRYBA4 CS CSRNP2 CTSZ CUL3 CYP4F8 CYRIA CYRIB DAP DAPK2 DCLK1 DDX41 DENND11 DENND5A DERA DFFB DHX58 DICER1 DIP2C DISP2 DLC1 DMRTA2 DNAH17 DNAH2 DNAJC17 DNAJC3 DNMBP DOCK1 DOCK2 DOCK7 DPEP2 DPPA3 DPPA4 DPYSL2 DRC7 DRGX EFCAB14 EFCC1 EFR3B EHBP1L1 EHD1 EIF2B2 EIF3G EIF3M EIF4EBP1 ELANE ELFN1 ELL2 EMSY ENC1 ENPP7 EPHA10 EPHA2 EPHA8 EPS15 EPS15L1 EPX ERI3 ERP44 EVA1B EVI5 EVL EXD2 EXD3 EXOC3L4 EXTL3 F10 F11R FAM107B FAM135B FAM13A FAM174A FAM174B FAM20A FAM20B FAM216B FAM50B FAM53A FAM53B FAT4 FBXO48 FCHSD2 FCN1 FEM1C FIG4 FMO1 FNTB FOXJ3 FOXK2 FRMD4A FRS3 FSD1 FTL FUCA1 FYCO1 FYN GALM GALNT6 GAPVD1 GFI1 GFPT1 GFPT2 GGA2 GGT1 GID4 GIPR GJA4 GJB3 GLMN GNG12 GNL1 GOLGA3 GPI GPR176 GPR68 GPX3 GRK2 GUCA2A GUSB HCLS1 HCN4 HDAC1 HECA HEXA HID1 HK2 HK3 HLA-DQB2 HLA-E HOOK1 HOXD9 HPGDS HTT IDO1 IFRD2 IFT140 IFT80 IGF1R IGF2R IKZF1 IL13 IL18RAP IL1R1 IL20 IL27 IL33R IMPA2 INPP5A IPO4 IQGAP2 IRF6 IRGC IRS2 ITGA2B ITGA5 ITGAE ITGB3 ITGB5 ITGB7 ITPR3 JADE1 JARID2 JAZF1 KANSL1 KAT6B KATNB1 KCNG1 KCNK1 KCNN1 KCTD10 KDM7A KIAA1549L KIAA1614 KIF13B KIF21B KIF26B KIF3B KIFC1 KL KLF1 KLF7 KLHDC7A KLHL24 KLHL6 KSR1 LAPTM4A LARP4B LCN1 LCP1 LENG9 LETM2 LGALS2 LGALS4 LGR5 LHB LHFPL5 LIMD1 LIMS1 LIPC LMAN2 LOXHD1 LPCAT1 LPCAT2 LPCAT3 LPIN1 LPIN2 LRATD1 LRIG1 LRRK1 LSM14B LSM2 MAML1 MAML2 MAN2A2 MAP3K14 MAP4K3 MAP6D1 MARCHF3 MARCHF6 MARCO MATCAP1 MC1R MCM2 MCPH1 MCU MED12L MED20 MED27 MEGF6 MESP1 METRNL MFHAS1 MFSD2B MFSD6 MICAL2 MIDEAS MINDY3 MIPEP MLLT1 MLNR MMP16 MND1 MPG MPO MRPL15 MRPL45 MSMP MTF1 MYBPHL NAA35 NACC2 NADK NBPF3 NCAM2 NCAPD2 NCK1 NEUROG3 NGFR NHLRC4 NINJ1 NISCH NKG7 NLRP5 NOLC1 NOTCH1 NOTCH4 NOXRED1 NPHP4 NPL NR0B2 NR1H4 NR2E1 NRBP2 NRIP3 NRM NSMCE2 OLFM4 OR6B1 ORC1 OSBPL6 P4HB PACC1 PAFAH1B1 PARD3 PARVA PATJ PBX1 PCGF3 PCSK9 PCYT1A PDE6A PDE6H PDGFRL PDHA2 PDLIM1 PDXK PDZD2 PDZD8 PDZD9 PEAK1 PFKFB3 PFKFB4 PHACTR1 PHGR1 PHRF1 PIGU PIK3CB PIM3 PITRM1 PKD1L1 PLA2G1B PLEKHA7 PLEKHA8 PLEKHF1 PLGRKT PLXNC1 PLXND1 PNKD PNOC PODN POLH POR PPP1R9B PPP2R2A PPP4R2 PRAG1 PRDM13 PRG2 PRKCE PRKCH PSD3 PSTPIP1 PTCD2 PTEN PTGDR2 PTGR3 PTPN23 PTPRCAP PTPRE QRSL1 QTGAL RAB11FIP4 RAB20 RAB40C RAB7A RAD54L2 RALB RASA3 RASSF3 RASSF4 RB1 RBL2 RBM14 RETN RETREG1 REXO2 RGCC RGL1 RHAG RHEB RHOBTB2 RNASE11 RNASE7 RNF122 RNF130 RNF141 RNF145 ROGDI RPH3AL RPP21 RPS23 RPS6KA2 RTF1 S100A7A S100A9 SAFB2 SAMD11 SARAF SBF2 SBNO2 SCD SCN8A SDHA SDK1 SEC16B SECISBP2 SELENOO SEMA3D SEMA5A SEMA6B SEPTIN8 SERGEF SERINC5 SESN3 SGMS1 SH3PXD2A SHB SHF SIGLEC8 SIK2 SKOR1 SLC17A4 SLC19A1 SLC25A33 SLC2A8 SLC35D1 SLC38A12 SLC39A4 SLC44A4 SLC4A1 SLC6A18 SLC6A2 SLC7A1 SLC7A11 SLC8A2 SLC8B1 SLFN14 SLIT1 SLIT3 SMYD3 SND1 SNX29 SNX4 SORCS2 SOX11 SPATA21 SPCS3 SPHK2 SPMAP1 SRSF3 SSH2 SSR3 ST3GAL2 STAC3 STAMBPL1 STARD3NL STAT4 STC2 STIM1 STK32C STT3B STX3 SUGCT SULT1A1 SUSD6 SYNE3 SYNJ2 TADA2B TAFA2 TAS2R4 TBC1D19 TBC1D22A TBCD TBX15 TBX6 TEAD3 TENT5A TENT5C TESK2 TEX2 TFF1 TFR2 TGIF1 TIMP2 TLDC2 TLR9 TMEFF2 TMEM120B TMEM150B TMEM154 TMEM181 TMEM45B TMOD3 TNFRSF21 TNXB TOMM34 TOP2B TOPAZ1 TOR3A TOX TPCN2 TPRG1 TPST1 TRAF1 TRANK1 TREM2 TRERF1 TRIM16 TRIM26 TRIM27 TRMT44 TRMT61A TRPM4 TSG101 TSHR TSPAN18 TTBK1 TTC7A TTC7B TTLL6 TUG1 TWF2 TXNDC8 UBALD1 UBE2G1 UBE4A UBR1 USP25 USP36 USP39 USP42 USP7 VIM VKORC1L1 VPS37B VWA3B VWA8 WDFY1 WDFY2 WDR54 WWOX XKR5 XXYLT1 XYLT1 YTHDF2 ZBTB17 ZBTB46 ZBTB48 ZC3H11A ZCCHC14 ZDHHC1 ZDHHC12 ZDHHC17 ZDHHC18 ZDHHC2 ZDHHC24 ZFPM1 ZFYVE21 ZHX2 ZMIZ1 ZNF148 ZNF229 ZNF335 ZNF432 ZNF48 ZNF516 ZNF556 ZNF827 ZNF862 ZNFX1 ZNRF1

Column: 13148_2017_414_MOESM2_ESM.xlsx-Table_E2-Unnamed_10
Caption: 7.5 years. When adjusted for cell counts (eosinophils and neutrophils grouped together as granulocytes), 30**2**  Supplementary EWAS Tables E. (XLSX 2170 kb)
Genes (582): AAK1 ABHD8 ADAM19 ADAMTS12 ADAMTS6 ADAMTS7 ADGRL2 ADISSP AGPS AGR2 AGXT AK1 AK2 AKAP1 ALCAM ALDH2 ALPL AMIGO1 ANKRD11 ANKRD22 ANKRD27 ANKRD30BL ANKRD33B ANXA4 ANXA8L1 APOBEC3C APOC3 AQP1 AREL1 ARHGAP10 ARHGEF26 ARHGEF5 ARID3A ARSG ASCC1 ATAD5 ATAT1 ATG14 ATG16L2 ATL3 ATP5MK ATP6V0E1 ATPAF2 BAG2 BATF2 BCAR3 BCAS2 BCAT1 BCL6B BICDL1 BIN3 BNIP3L C12orf76 C1QTNF8 C1orf174 C1orf198 C6orf132 CACNA1S CALHM6 CAMP CAPZB CASKIN1 CATSPER4 CAVIN1 CBY2 CCDC126 CCDC127 CCDC13 CCDC136 CCDC141 CCDC146 CCDC24 CCDC40 CCDC57 CCDC88B CCL18 CCL21 CD300LB CD9 CDH13 CEL CFAP45 CFL1 CHD1 CHID1 CHIT1 CHN2 CHRDL2 CHST3 CHSY1 CIITA CKMT1A CKMT1B CLC CLK3 CNGA4 CNIH4 COG3 COG7 COL15A1 COQ5 CORO7 COX10 COX19 COX4I1 COXFA4L2 CPA3 CPM CPSF4L CRADD CREG1 CRYBA4 CS CUL3 CYP4F8 CYRIA CYRIB DAP DAPK2 DDX41 DENND5A DERA DFFB DICER1 DIP2C DISP2 DLC1 DNAH17 DNAH2 DNAJC3 DNMBP DOCK1 DOCK2 DOCK7 DPPA3 DPYSL2 DRGX E2F7 EFCAB14 EFCC1 EHD1 EHD4 EIF2B2 EIF3M EIF4EBP1 ELANE ELFN1 ELL2 ENC1 ENPP7 EPHA10 EPHA2 EPHA8 EPS15 EPS15L1 EPX ERGIC1 ERI3 ERN1 EVA1B EVI5 EVL EXD3 EXOC3L4 EXTL3 F10 F11R FAM107B FAM135B FAM13A FAM174B FAM20A FAM20B FAM216B FAM50B FAM53A FAM53B FAT4 FCHSD2 FEM1C FIG4 FLVCR1 FMO1 FNTB FOXJ3 FOXK2 FOXQ1 FRS3 FSD1 FTL FUCA1 GABRR2 GALM GAPVD1 GARIN2 GFPT1 GFPT2 GGA2 GID4 GIPR GJA4 GNG7 GPAA1 GPI GPR176 GPR65 GPR68 GRK2 GRPEL2 GUCA2A GUSB HCLS1 HCN4 HDAC1 HEXA HIBADH HID1 HK2 HK3 HLA-DQB2 HLA-E HOOK1 HOXD9 HPGDS HTT IDO1 IFRD2 IFT140 IFT80 IGF1R IGF2R IKZF1 IL13 IL18RAP IL20 IL27 IL33R IL40 IMPA2 INPP5A IPO4 IQGAP2 IRF6 IRGC IRS2 ITGA5 ITGB5 ITGB7 ITPR3 JADE1 JARID2 JAZF1 JPH3 KANSL1 KAT6B KATNB1 KHSRP KIAA0319L KIAA1549L KIF13B KIF21B KIF26B KIFC1 KL KLF1 KLF7 KLHDC7A KLHL24 KLHL6 KSR1 LAPTM4A LARP4B LCN1 LCN10 LCP1 LGALS2 LGALS3 LGR5 LIMD1 LIMS1 LIPC LMAN2 LMNB2 LPCAT1 LPCAT2 LPCAT3 LPIN1 LPIN2 LRATD1 LRIG1 LRPAP1 LRWD1 LSM14B LSM2 MAML2 MAN2A2 MAP3K14 MAP6D1 MARCHF3 MARCHF9 MARCO MATCAP1 MC1R MCCC2 MED12L MED27 MEGF6 METAP1D METRNL MFHAS1 MFSD2B MFSD6 MICAL2 MINDY3 MLNR MND1 MPG MPO MRPL15 MRPL45 MSMP NAA25 NAA35 NACC2 NADK NCAM2 NCAPD2 NCK1 NEUROG3 NGFR NHLRC4 NINJ1 NISCH NKG7 NLRP5 NOLC1 NOTCH1 NOTCH4 NOXRED1 NPHP4 NPL NR0B2 NR2E1 NRIP3 NRM NSMCE2 NT5DC3 OLFM4 OR2H2 OR6B1 ORC1 OSBPL6 P4HB PAFAH1B1 PARVA PATJ PCGF3 PCYT1A PDE6A PDE6H PDGFRL PDLIM1 PDXK PDZD8 PEAK1 PFKFB3 PFKFB4 PHACTR1 PHGR1 PHRF1 PIGU PIK3CB PIM3 PIP4K2A PLA2G1B PLEKHA7 PLEKHA8 PLEKHF1 PLGRKT PLXNC1 PLXND1 PNKD PNOC PODN POLH POLR2B POR PPP1R9B PRAG1 PRG2 PRKCE PRKCH PSD3 PSMA1 PTCD2 PTEN PTGDR2 PTGR3 PTPRE QTGAL RAB11FIP4 RAB20 RAB40C RAB7A RALB RASA3 RASSF3 RBL2 RBM14 RETREG1 REXO2 RGCC RGL1 RHAG RHEB RHEX RHOBTB2 RNASE11 RNASE7 RNF122 RNF141 RNF145 ROGDI RPS23 RPS6KA2 RTF1 S100A7A SAFB2 SAMD11 SBF2 SBNO2 SCN8A SDHA SDK1 SEC16B SECISBP2 SECTM1 SELENOO SEMA5A SEPTIN8 SERGEF SERINC5 SESN3 SFSWAP SGMS1 SH3PXD2A SHB SIGLEC8 SKI SKOR1 SLC17A4 SLC25A33 SLC2A8 SLC35D1 SLC38A12 SLC39A4 SLC44A4 SLC4A1 SLC6A18 SLC6A2 SLC7A1 SLC7A11 SLC8A2 SLC8B1 SLFN14 SLIT1 SLIT3 SMAD4 SND1 SNX29 SNX4 SORCS2 SOX11 SPCS3 SPHK2 SPIDR SPRR4 SSH2 SSR3 ST3GAL2 STAC3 STAMBPL1 STAT4 STC2 STIM1 STIMATE STK32C STX3 STYXL1 SUGCT SULT1A1 SUSD6 SYNJ2 TADA2B TAFA2 TAS2R4 TBC1D10C TBC1D22A TBCD TBX15 TEAD3 TENT5A TENT5C TESK2 TEX2 TFF1 TFR2 TGIF1 TIMP2 TLDC2 TLR9 TMCC3 TMEM120B TMEM150B TMEM181 TMEM45B TMOD3 TNFRSF21 TNRC18 TOMM34 TOP2B TOPAZ1 TOR3A TPST1 TRAF1 TRANK1 TRAP1 TRERF1 TRIM16 TRIM26 TRIM27 TRMT61A TRPM4 TSG101 TSHR TSPAN18 TTC7A TTC7B TTLL6 TXNDC8 UBE2G1 UBE4A UBR1 USP36 USP39 USP42 USP7 VKORC1L1 VPS37B VWA2 VWA3B VWA8 WDFY1 WNK2 WNT3A WWOX XKR5 XXYLT1 XYLT1 YTHDF2 ZBTB17 ZBTB48 ZC3H11A ZC3HAV1L ZDHHC1 ZDHHC17 ZDHHC18 ZDHHC2 ZDHHC24 ZFPM1 ZFYVE21 ZHX2 ZMIZ1 ZNF229 ZNF335 ZNF48 ZNF556 ZNF710 ZNF827 ZNF862 ZNFX1 ZNRF1

Column: 13148_2017_414_MOESM2_ESM.xlsx-Table_E4-Unnamed_10
Caption: 7.5 years. When adjusted for cell counts (eosinophils and neutrophils grouped together as granulocytes), 30**2**  Supplementary EWAS Tables E. (XLSX 2170 kb)
Genes (890): A1BG AACS AAK1 ABHD8 ACER3 ACKR1 ACOT4 ACSM6 ACSS1 ADAM19 ADAM30 ADAMTS19 ADAMTS6 ADAP1 ADGRA2 ADGRL2 ADISSP AEN AGBL4 AGO1 AGPS AGR2 AGXT AK2 AKAP1 ALCAM ALDH2 ALDH7A1 ALOX12B ALOX5 ALOX5AP ALPL AMIGO1 ANKFY1 ANKRD11 ANKRD22 ANKRD27 ANKRD30BL ANKRD33B ANO3 ANXA4 ANXA8L1 APCDD1L APOBEC3C AQP1 AQP8 AREL1 ARHGAP10 ARHGEF10 ARHGEF26 ARHGEF5 ARID3A ARID5A ARL15 ARRDC5 ARSG ART4 ASAP1 ASB8 ASCC1 ASPG ATAD5 ATAT1 ATG14 ATG16L2 ATL3 ATP13A1 ATP6V0E1 ATPAF2 AUH B4GALT5 BAG2 BATF2 BAZ1B BBOX1 BBS5 BCAT1 BCL2 BCL6B BICC1 BICDL1 BICRA BIN3 BLMH BNIP3L BRAF BRD3 BRD7 BRME1 BSX BTNL2 C11orf42 C12orf76 C1GALT1 C1QTNF4 C1orf198 C6orf132 C6orf47 C6orf89 CACHD1 CACNA1S CACNA2D3 CACNG1 CACNG2 CALHM6 CAMKMT CAMSAP1 CAPZB CATSPER4 CAVIN1 CCDC126 CCDC127 CCDC13 CCDC136 CCDC146 CCDC175 CCDC27 CCDC40 CCDC57 CCDC85A CCDC88B CCL18 CCL21 CCN1 CCND1 CD177 CD1D CD7 CD81 CD9 CDH1 CDH11 CDH15 CDH23 CEBPB CECR2 CEL CFAP45 CFAP65 CFL1 CHCHD5 CHD1 CHD6 CHID1 CHIT1 CHRDL2 CHRM1 CHST11 CHSY1 CLC CLDN1 CLK3 CLNK CNIH4 COG3 COL15A1 COL1A1 COL23A1 COLGALT2 COMMD3 COMMD8 COQ5 COQ8A CORO1C CORO7 COX10 COX19 COX4I1 CPSF4L CRADD CREB3L2 CREG1 CRIM1 CS CSRNP2 CUL3 CYRIA CYRIB CYSTM1 D2HGDH DAB1 DAP DAPK2 DCSTAMP DEAF1 DENND11 DENND3 DENND5A DERA DFFB DHRS7C DICER1 DIP2B DIP2C DLC1 DMRTA2 DMRTB1 DNAH17 DNAH2 DNAH3 DNAJC17 DNAJC3 DNAJC6 DNMBP DOCK1 DOCK10 DOCK2 DOT1L DPP4 DPPA3 DPPA4 DRGX DSCC1 DTX1 DUS2 ECI1 ECT2L EEIG2 EFCAB14 EFCC1 EFR3B EHBP1L1 EHD1 EHF EIF2S2 EIF3M EIF4A3 EIF4EBP1 ELANE ELFN1 ELL2 ELMO1 EML6 EPHA10 EPHA2 EPHX2 EPHX4 EPRS1 EPS15 EPS15L1 EPS8L2 EPX ERI3 ERP44 ESYT3 EVA1B EVL EXD3 EXOC3L4 EXTL3 F10 F11R FADD FAM107B FAM13A FAM167B FAM174A FAM174B FAM193A FAM20A FAM20B FAM216B FAM50B FAM53A FAM53B FAM89A FARP2 FAT4 FBXO48 FCHSD2 FCN1 FER FGF18 FHOD1 FIG4 FILIP1 FITM1 FKBP5 FLVCR1 FMO1 FNDC1 FNDC11 FNIP2 FOS FOXI2 FOXJ3 FOXK2 FOXN3 FOXP1 FRMD4A FSD1 FTL FUCA1 FZD8 GABBR2 GABRR2 GALM GALNT2 GALR1 GAPVD1 GARIN2 GAS7 GDF5 GFI1 GFPT2 GGA2 GGT1 GID4 GIMAP8 GIPR GLI2 GLT1D1 GMIP GNG12 GNG7 GNL1 GPI GPR176 GPR4 GPR55 GPR68 GRIN2C GRK2 GRK5 GSR GUCA2A GUSB GYPB HBM HCLS1 HCN4 HDAC1 HDAC2 HDHD2 HEXA HEXIM1 HIP1 HK2 HK3 HLA-DMB HLA-E HLX HOOK1 HOXB13 HOXD9 HPCAL4 HSBP1 HSBP1L1 HSD17B8 HSPA1L HTT HYCC2 IDO1 IFRD1 IFRD2 IFT140 IFT80 IGF1R IGFBP5 IGHMBP2 IGSF9B IKZF1 IL11RA IL13 IL18RAP IL1R1 IL20 IL27 IL33R IMPA2 INA INHBE INO80 INPP5A IPO13 IPO4 IQGAP2 IQSEC1 IRGC ITGA5 ITGAE ITGB7 ITPR3 JADE1 JADE2 JAK3 JAZF1 KANSL1 KANSL1L KAT6B KATNB1 KCNN1 KCNQ3 KCTD10 KDM7A KHDRBS1 KHSRP KIAA0319L KIAA1549L KIAA1614 KIF13B KIF26A KL KLF1 KLF11 KLF12 KLF16 KLHDC7A KLHL24 KNDC1 KSR1 KXD1 LAMP3 LAPTM4A LARP4B LCP1 LETM2 LGALS2 LGALS4 LGR5 LHB LHFPL5 LHX9 LIMD1 LIMS1 LIMS2 LINGO3 LMAN1 LMAN2 LONP2 LOXHD1 LOXL4 LPCAT1 LPCAT2 LPCAT3 LPIN1 LRIG1 LRP3 LRPAP1 LRRC42 LRRC45 LRRK1 LSM14B LSM2 MACF1 MACROD1 MAGI2 MAML1 MAML2 MAN2A2 MAP2K6 MAP3K14 MAP4K3 MAP6D1 MAPK4 MAPRE1 MARCHF1 MARCHF3 MARCO MAS1L MASP2 MATCAP1 MATN1 MBTPS1 MCCC1 MCCC2 MCPH1 MCU MDH2 MED12L MED16 MED20 MED27 MED29 MEFV METAP1 METRNL MFHAS1 MFSD2B MFSD6 MGAT5 MICAL2 MIDEAS MIDN MINDY3 MIPEP MISO1 MLNR MMP16 MND1 MNDA MPO MRPL15 MRPL45 MSMP MTF1 MTMR10 MYBPC3 MYH7B MYO7B MYT1L NAA35 NACC2 NADK NAV2 NAV3 NCAM2 NCK1 NDST2 NDUFS6 NECTIN4 NEUROG3 NGFR NHLRC4 NID2 NINJ1 NISCH NKG7 NLGN1 NLRP5 NOL11 NOLC1 NOTCH1 NOTCH3 NOTCH4 NOTO NOXRED1 NPAS2 NPL NR0B2 NRBP2 NT5C NT5DC3 NUAK1 NUP133 OCA2 ODAD4 OLFM1 OLFM4 OR1K1 OR51M1 OR6B1 ORC1 OSBPL6 OSM OTUB2 OTX1 P4HB PACC1 PARD3 PARP12 PARVB PATJ PCSK5 PCYT1A PDE6A PDE6H PDGFRL PDLIM1 PDZD8 PEAK1 PEX6 PFKFB3 PFKFB4 PGBDF PGD PHACTR1 PHGR1 PHOX2A PIGU PIK3AP1 PIK3CB PIM3 PINX1 PIP4K2A PITX3 PIWIL3 PKD1L1 PLA2G1B PLEKHA7 PLEKHA8 PLEKHF1 PLEKHG3 PLGLB2 PLGRKT PLXNA4 PLXNC1 PNKD PNRC1 PODN POLE POLH POM121 POM121L2 POPDC2 POR POU2F1 PPARGC1B PPP1R9B PRAG1 PRDM13 PRG2 PRG3 PRKACA PRKCH PRKG2 PRSS27 PRTN3 PSMA1 PSMD7 PTGDR2 PTGR3 PTPRE PYM1 PYROXD1 QTGAL RAB11FIP4 RAB20 RAB40C RAB7A RAD51B RAI1 RALB RALGPS2 RASA3 RASSF3 RASSF4 RAVER1 RB1 RBL2 RCVRN RETN RETREG1 REXO2 RGCC RGL1 RGS6 RHAG RHEX RHOA RHOBTB2 RMI2 RMND5A RNASE11 RNASE7 RNF122 RNF130 RNF141 RNF145 RNF217 RNF44 ROBO1 ROGDI ROPN1L RPAP1 RPH3AL RPS23 RPS6KA2 RRAGD RRP9 RTF1 RXRB S100A6 S100A7A S100A9 SAFB2 SAMD11 SBNO2 SCD SCFD2 SCIN SCN8A SDHA SDK1 SEC16B SEC31B SECTM1 SELENOO SEMA5A SEPTIN8 SERGEF SERINC5 SERTAD1 SETD1B SFSWAP SGF29 SGMS1 SH2B2 SH3PXD2A SH3RF3 SHCBP1L SHF SIGLEC8 SIK2 SIX2 SKI SLAMF8 SLC10A1 SLC17A4 SLC22A11 SLC25A33 SLC2A1 SLC2A13 SLC2A8 SLC35D1 SLC38A12 SLC38A9 SLC39A4 SLC44A4 SLC45A4 SLC4A1 SLC6A18 SLC6A2 SLC7A1 SLC7A11 SLC8B1 SLC9A3 SLC9C1 SLFN14 SLIT1 SLMAP SLPI SMARCC1 SMYD3 SND1 SNX29 SNX4 SORCS2 SPATA21 SPIB SPNS3 SPRYD4 SRBD1 SRSF3 SSH2 SSR3 ST3GAL2 STAC3 STAMBPL1 STARD3NL STAT4 STC2 STIM1 STK32C STK33 STT3B STX3 SUGCT SULT1A1 SULT1E1 SUSD6 SYNE3 SYNJ2 SYT16 SYTL3 TADA2B TAFA2 TAP1 TAS1R3 TASOR2 TBC1D19 TBC1D22A TBX15 TBX6 TEAD3 TENT5C TESK2 TEX2 TFF1 TFR2 TGFB1 TGOLN2 TICAM1 TICRR TIE1 TIMCC TIMP2 TLDC2 TLR9 TMEM120B TMEM128 TMEM150B TMEM154 TMEM156 TMEM181 TMEM201 TMEM263 TMEM41A TMEM52B TMEM9B TMOD3 TNFAIP8 TNFRSF21 TNFRSF9 TNN TNRC18 TNXB TOMM34 TONSL TOR3A TPCN2 TPST1 TRAF1 TRANK1 TRAP1 TREM2 TRERF1 TRIM16 TRIM26 TRMT61A TRNT1 TRPM4 TSG101 TSHR TTC17 TTC7A TTC7B TTLL6 TTLL8 TUBGCP2 TXNDC15 TXNDC8 UBALD1 UBE4A UCHL3 UNC13A UNC5C UNC93B1 USP24 USP36 USP7 UTP4 VARS1 VAV3 VIM VKORC1L1 VPS37B VPS9D1 VWA2 VWA3B VWA8 WDFY1 WDFY2 WDR37 WDR54 WDR73 WNK2 WNT3A WNT7B WWOX XDH XIRP1 XKR5 XXYLT1 XYLT1 YTHDF2 ZBTB42 ZBTB48 ZBTB7B ZC3H11A ZCCHC24 ZDHHC18 ZDHHC2 ZDHHC20 ZDHHC24 ZFAND2A ZFAND6 ZFPM1 ZFYVE21 ZFYVE28 ZHX2 ZMIZ1 ZNF148 ZNF180 ZNF229 ZNF264 ZNF432 ZNF48 ZNF487 ZNF519 ZNF536 ZNF556 ZNF764 ZNF783 ZNF827 ZNF862 ZNFX1 ZNRD2 ZNRF1 ZZEF1

Column: 13148_2017_414_MOESM2_ESM.xlsx-Table_E5-Unnamed_10
Caption: 7.5 years. When adjusted for cell counts (eosinophils and neutrophils grouped together as granulocytes), 30**2**  Supplementary EWAS Tables E. (XLSX 2170 kb)
Genes (696): AACS ABCB10 ABHD8 ABL1 ACER3 ACKR1 ACSM6 ACSS1 ADAM19 ADAM30 ADAMTS6 ADAP1 ADGRA2 ADGRL2 ADISSP AGPS AGXT AK2 AKAP1 AKNAD1 ALCAM ALDH2 ALOX12B ALOX5AP AMIGO1 AMOTL1 ANKFY1 ANKRD11 ANKRD22 ANKRD27 ANKRD30BL ANKRD33B ANO3 ANXA4 ANXA8L1 APCDD1L APOBEC3C AQP1 AREL1 ARHGAP10 ARHGDIA ARHGEF10 ARHGEF5 ARID3A ARL15 ARRDC5 ARSG ART4 ASAP1 ASCC1 ATAD3B ATAD5 ATG14 ATL3 ATP6V0E1 ATPAF2 AUH B4GALT5 BAG2 BATF2 BAZ1B BBOX1 BCAT1 BCL2 BCL6B BHMT BICC1 BICDL1 BICRA BIN3 BNIP3L BRAF BRD3 BRME1 BSX BTNL2 C12orf76 C1orf174 C1orf198 C22orf15 C6orf132 C6orf47 CACHD1 CACNA1S CACNA2D3 CACNG1 CACNG2 CALHM6 CAMKMT CAMP CAMSAP1 CAPZB CATSPER4 CAVIN1 CCDC126 CCDC127 CCDC13 CCDC136 CCDC146 CCDC175 CCDC40 CCDC57 CCL18 CCN1 CCND1 CD1D CD7 CD81 CD9 CDH1 CEBPE CEL CFAP45 CFL1 CH25H CHD1 CHD6 CHID1 CHIT1 CHN2 CHRM1 CHSY1 CIB4 CKMT1A CLC CLEC16A CLK3 CLNK CLYBL CNIH4 COL15A1 COL1A1 COQ5 COQ8A CORO1C COX10 COX19 COX4I1 CPSF4L CREB3L2 CREG1 CRIM1 CS CSRNP2 CYRIA DAB1 DAP DAPK2 DEAF1 DENND11 DENND3 DENND5A DERA DFFB DICER1 DIP2C DLC1 DNAH17 DNAH2 DNAH3 DNAJC3 DNAJC6 DNMBP DOCK1 DOCK10 DOCK2 DOT1L DPP4 DPPA3 DPPA4 DRGX ECT2L EEIG2 EFCAB14 EFCC1 EFR3B EHD1 EIF2S2 EIF3M EIF4A3 EIF4EBP1 ELANE ELFN1 ELL2 ELMO1 EML6 EPHA10 EPHA2 EPHX4 EPS15 EPS15L1 EPX ERI3 EVA1B EVL EXD3 EXOC3 F10 F11R FADD FAM107B FAM13A FAM174B FAM180A FAM20B FAM216B FAM50B FAM53A FAM53B FAM89A FANCG FAT4 FBXO48 FEM1C FER FGF18 FIG4 FILIP1 FLVCR1 FLVCR2 FMO1 FNBP1 FNDC11 FNIP2 FOS FOXI2 FOXJ3 FOXK2 FOXP1 FRMD4A FTL FUCA1 GABRR2 GALM GALNT2 GALR1 GAPVD1 GARIN2 GAS7 GFI1 GFPT2 GGA2 GGT1 GID4 GIMAP8 GIPR GNG7 GPI GPR176 GPR39 GPR68 GRK2 GRPEL2 GUCA2A GUSB GYPB HBM HCLS1 HCN4 HDAC1 HEXA HEXIM1 HK2 HK3 HLA-DMB HOOK1 HOXA3 HOXD9 HPCAL4 HPGDS HTT HYCC2 IDO1 IFT80 IGF1R IGF2R IGHMBP2 IKZF1 IL11RA IL13 IL18RAP IL20 IL27 IL33R INA INHBE INO80 INPP5A IQGAP2 IRGC ITGA5 ITGB7 ITPR3 ITPRIP JADE1 JADE2 JAK3 JAZF1 KANSL1 KAT6B KATNB1 KCNQ3 KHSRP KIAA0319L KIAA1549L KIAA1614 KIF13B KIF26A KL KLF1 KLF11 KLF16 KLHDC7A KLHL24 KSR1 LAPTM4A LARP4B LCP1 LGALS2 LGALS4 LGR5 LHB LHFPL5 LIMD1 LIMK2 LIMS1 LIMS2 LINGO3 LMAN1 LMAN2 LONP2 LOXHD1 LOXL4 LPCAT1 LPCAT2 LPCAT3 LPIN1 LRIG1 LRP3 LRP5 LRPAP1 LRRC45 LRRK1 LSM14B LSM2 MACF1 MACROD1 MAGI2 MAML1 MAML2 MAN2A2 MAP2K6 MAP3K14 MAP6D1 MAPK4 MARCHF1 MARCHF3 MATCAP1 MATN1 MCCC2 MCPH1 MCU MDH2 MED12L MED16 MED27 METRNL MFHAS1 MFSD2B MFSD6 MGAT5 MICAL2 MIDN MISO1 MLNR MMP16 MND1 MPO MPPED1 MPV17 MRPL15 MRPL45 MSMP MTMR10 MYBPC3 MYO7B NAA35 NACC2 NADK NAGPA NAV2 NCAM2 NCK1 NEUROG3 NGFR NHLRC4 NID2 NINJ1 NISCH NKG7 NLRP5 NME9 NOLC1 NOTCH1 NOTCH4 NOTO NOXRED1 NPL NR0B2 NT5C NT5DC3 NXN OLFM4 OR51M1 OR6B1 ORC1 OSBPL6 OTUB2 OTX1 OXNAD1 P3H3 P4HB PACC1 PANK4 PAQR5 PARD3 PARM1 PARP12 PARVB PATJ PCSK5 PCYT1A PDE6A PDE6H PDLIM1 PDZD8 PEAK1 PFKFB3 PHACTR1 PHGR1 PHOX2A PHRF1 PIGU PIK3CB PIM3 PINX1 PIP4K2A PITX3 PIWIL3 PKD1L1 PLA1A PLA2G1B PLBD1 PLEKHA7 PLEKHA8 PLEKHF1 PLEKHG3 PLGRKT PLXNC1 PMM1 PNKD PNOC PNRC1 PODN POLH POLR2B POPDC2 POR PPP1R9B PRAG1 PRDM13 PRG2 PRG3 PRKCH PRKG2 PSMA1 PTGDR2 PTGR3 PTPRE PYM1 RAB11FIP4 RAB20 RAB40C RAB7A RAI1 RALB RALGPS2 RASA3 RASSF3 RASSF4 RBL2 RBM14 RBM20 RDH12 RETN RETREG1 REXO2 RGCC RGL1 RHAG RHEX RHOA RHOBTB2 RNASE11 RNASE7 RNF122 RNF141 RNF145 RNF44 ROBO1 ROGDI RPAP1 RPH3AL RPS23 RPS6KA2 RRP9 RTF1 RXRB S100A7A S100A9 SAFB2 SAMD11 SBNO2 SCD SCFD2 SCN8A SDHA SDK1 SEC16B SEC61A1 SECTM1 SELENOO SEMA5A SEMA6B SEPTIN8 SERGEF SERINC5 SFSWAP SGMS1 SH3PXD2A SHCBP1L SIGLEC8 SIK2 SKI SLC17A4 SLC22A11 SLC25A33 SLC2A1 SLC2A13 SLC2A8 SLC35D1 SLC38A12 SLC38A9 SLC39A4 SLC44A4 SLC4A1 SLC6A18 SLC7A1 SLC7A11 SLC8B1 SLC9A3 SLC9C1 SLFN12 SLFN14 SLIT1 SLMAP SND1 SNX29 SNX4 SPNS3 SRBD1 SRF SRSF3 SSH2 SSR3 ST3GAL2 STAC3 STAMBPL1 STARD10 STC2 STIM1 STK32C STK33 STT3B SUGCT SULT1A1 SUSD6 SYNE3 SYNGAP1 TADA2B TAP1 TAPT1 TASOR2 TBC1D19 TBC1D22A TBX15 TBX6 TENT5C TEX2 TFF1 TFR2 TGOLN2 TIE1 TIMP2 TLDC2 TLR9 TMEM120B TMEM150B TMEM181 TMEM201 TMEM41A TMEM52B TMEM65 TMEM9B TMOD3 TNFAIP8 TNFRSF21 TNN TNRC18 TNXB TOMM34 TONSL TOR3A TPCN2 TPST1 TRAF1 TRANK1 TRAP1 TREM2 TRERF1 TRIM16 TRIM26 TRMT61A TRPM4 TSG101 TSHR TTC17 TTC7A TTC7B TTLL6 TUBGCP2 TXNDC15 TXNDC8 UBE2G1 UBE4A UNC5C USP36 USP7 UTP4 VANGL1 VARS1 VKORC1L1 VPS37B VPS9D1 VWA2 VWA3B VWA8 WDFY1 WDR54 WNK2 WNT3A WNT7B XDH XIRP1 XKR5 XXYLT1 XYLT1 YTHDF2 ZBTB42 ZBTB48 ZBTB7B ZC3H11A ZC3HAV1L ZCCHC24 ZDHHC18 ZDHHC2 ZDHHC20 ZDHHC24 ZFAND2A ZFPM1 ZFYVE21 ZHX2 ZMIZ1 ZNF148 ZNF264 ZNF432 ZNF48 ZNF500 ZNF710 ZNF764 ZNF783 ZNF827 ZNF862 ZNFX1 ZNRF1 ZZEF1

Column: 13148_2017_414_MOESM2_ESM.xlsx-Table_E7-Unnamed_10
Caption: 7.5 years. When adjusted for cell counts (eosinophils and neutrophils grouped together as granulocytes), 30**2**  Supplementary EWAS Tables E. (XLSX 2170 kb)
Genes (260): ABCA3 ACP4 ADAMTS16 ADAP1 ADCY3 ADGRL3 ADISSP ADORA2B AKAP1 ALOX15 ALYREF ANKRD11 AP1M2 AP2A2 ATPAF2 BAG2 BARHL1 BRD4 CACNA1S CACUL1 CALHM3 CARM1 CCDC136 CCL5 CCSER2 CDH8 CDK3 CDK5RAP3 CDKL4 CECR2 CEL CFAP45 CFAP58 CGB7 CHN2 CHRNA7 CHST11 CHSY1 COL23A1 COL4A2 COL9A3 COPS4 CRAMP1 CUL5 DAPK2 DARS1 DERA DICER1 DLK1 DNAH2 DPPA3 DPYSL4 DUS1L ECI1 EFCAB14 EHD1 ELANE EPS15L1 EPX ERAL1 ESPN ESPNL EVPL EXD3 FAF1 FAM117A FAM180B FAM184B FAM20B FAM53B FCER2 FCGBP FEM1B FLOT1 FMN2 FOXK1 FOXN3 FREM2 FREM3 FSTL3 GALNT14 GAS7 GCSAML GMEB2 GRK5 GUCY2D HCRTR1 HECW2 HIP1 HIVEP2 HK2 HMGXB3 HSPG2 HTT ICMT IFT140 IGFBP2 IL17RA IL22RA1 INPPL1 INSM2 ISL1 JAML KIAA0513 KIAA0753 KIF7 KLF16 KLHL36 KMT2A KNDC1 KRABD2 KRT36 KRT6B LIPE LMAN2 LMO4 LONP1 LPCAT2 LPCAT3 LPIN1 LPIN2 LRP5 LRRC41 LRRC69 LRRN1 LSM14B MACROH2A2 MAP6D1 MCPH1 MCU MED12L MEFV METTL27 MFSD6 MMP19 MMRN1 MRPL45 MSMP MTCL3 MVB12B NACC2 NECAB2 NGF NOTCH1 NR0B2 NR2C2AP NXPH1 OVOL1 PARP12 PATJ PCYT1A PDE6H PDHA2 PDLIM1 PEAK1 PFKFB3 PFKFB4 PHACTR1 PLCD3 PLGRKT POTEF POTEH PRDM8 PRG2 PRM2 PTGER4 PTK6 PTPN4 PTPRZ1 R3HDM2 RANGAP1 RASSF3 RB1 RBL2 RFLNB RGS16 RHOG RIMOC1 RMDN3 RNF168 ROPN1L RPGRIP1 RPL26 RPS6KA2 RYR2 SCAP SCARA5 SCLY SEPTIN8 SERINC5 SH3RF1 SIGLEC8 SIK2 SLC22A4 SLC25A37 SLC2A1 SLC36A1 SLC39A4 SLC7A1 SLC8A2 SLC9A3 SLCO4A1 SLITRK5 SLX4 SMC1B SMIM11 SMYD2 SOX10 SPTBN5 SRPK2 SSTR2 SSU72 STX12 STX18 SUSD6 TADA2B TAF11 TAF4 TBC1D16 THNSL2 TIMM21 TIPE3 TLDC2 TLL2 TMEM120B TMEM181 TMEM222 TMOD3 TMPRSS12 TMPRSS9 TMTC1 TNFRSF13B TREML2 TRERF1 TRIM26 TRIM47 TRIM50 TRIO TRPM2 TRRAP TSGA10IP TTC38 TUBGCP2 UNC5B UST WFDC5 YEATS4 ZC3H11A ZC3H6 ZDHHC1 ZFP57 ZFPM1 ZFYVE21 ZIC1 ZNF100 ZNF528 ZNF689 ZNF777 ZNF862 ZNRF4
